Paper: PMC9171781
Source: Rummagene, which extracts columns of genes from supplementary tables. Genes are given as human symbols even where the study used another organism, and not in the table's order.

Column: pnas.2123411119.sd06.xlsx-S6C-Unnamed_4
Genes (1195): MST1R PTH PPIA BIRC5 SNX4 ITIH4 FLT3LG PCSK7 FCGR2B FABP1 AMIGO2 RGMB TNFRSF19 PSMA1 CFL1 CXCL1 SHBG ADCYAP1 MSLN HGF SPOCK1 TGFBR3 TEK PGD MICA NUDCD3 FCRL3 NLGN4X LDLR CXCL11 CTSE CYP3A4 SERPIND1 FGF4 KLRF1 IFNGR2 CD226 SMPDL3A CA2 SHH CCL1 TNFRSF11A KLK14 PDGFRA LMNB1 CSF3 CTSA CST2 LEP STC1 HGFAC AURKA SKP1 DUSP3 BCL2A1 CD84 HP FGF2 CD80 FETUB DLL4 CPE OSM HIF1A BMX HMOX2 MPL STAT1 CRK NRG4 GCG SPP1 CCN4 PRKCB CTSD MICB PRKCZ IL2RA NOTCH3 CXCL13 IL1RN CPB2 CXCL8 TNC PLXNB2 CASP10 CSF1R NAAA EPHA2 KLK4 EDAR IL17RD PRSS22 CXCL9 CXCL10 IL16 COLEC11 TNNI3 MEPE CNTFR SRC OPCML TMPRSS15 APP RXFP1 IGFBP6 ROBO2 CSNK2A1 TYRO3 STAT6 DIABLO CSRP3 DAPK2 POSTN MMP1 THBS4 MAP2K4 GP6 KIR3DL2 HAPLN1 PAK6 IL5RA MATN3 PYY TNFSF15 PTPN11 RSPO3 SPINT2 MMP9 PRDX5 TIMP1 OMD MUC1 NID2 NAGK PTHLH LRIG3 C1R CNTN2 SERPINC1 XPNPEP1 C3 CTSG CD36 PDGFA CCL17 IL7 RBM39 ADAMTS1 STIP1 HSP90AB1 SNRPF FGFR3 SIGLEC7 EFNA4 FGF16 MAPK12 PPP3R1 DSC2 ZNRF3 TGFB2 PLA2G2A TNFSF4 FGF5 SPON1 UNC5D LY9 CNTN1 GFRA1 TNFRSF10A OAS1 CLU SFN METAP1 HRG EIF4G2 KLK13 MST1 NPPA POMC HDGFL2 LSAMP CD40LG AMH FCER2 NGF SOD3 IDS MMEL1 HK1 GPC5 IBSP CCDC80 LRRK2 SCGB2A1 ALB ANXA6 IL20RA CFH CCL23 LY86 H3C1 KAT6A LPO LDHB ACE2 CFHR5 ADGRE2 TNFRSF21 SERPINF1 TNFRSF12A SELE HBEGF PDGFC DDX19B HSPB1 MAPK13 WNT7A PAFAH1B2 RETN TEC IL10RB CD22 AZU1 EIF4H SMAD3 TFPI MET CD48 BIRC3 CD47 MAPKAPK5 CRYZL1 MAPKAPK3 GDI2 PLK1 IL4R GDF11 CCL3 SMOC1 ULBP2 SPARCL1 IGF1 IL19 F10 RAC1 EPHA3 NRXN1 PF4 SLAMF6 TPT1 CRTAM UBB F5 TYK2 PLAT CA10 TOP1 LUM COMMD7 SORCS2 ADM ARSB GOT1 SHC1 LCK TNFSF12 KEAP1 IDUA UBE2I GNS GFRA3 CCL18 CLEC1B MYBPC1 COL23A1 PSMA2 EIF5 ANGPTL4 SERPINE1 ICOS H2BC21 GPC2 VAV1 YWHAB TNFSF14 WFIKKN2 DSCAM PTK2 GREM1 CHKB EDA NRXN3 LRP1 ENTPD3 TNFRSF4 HMGCR EIF4A3 PDPK1 BMP10 TXNDC12 TG HINT1 MAPK1 CAMK2B SERPINA10 TGFB3 SERPINE2 FCGR2A MAPK11 CCN2 APCS STX1A CHRDL1 CASP2 JAML IL22 IFNL2 DYNLL1 GPNMB IL18R1 CHIT1 PLA2G5 CD93 KIR3DS1 NEGR1 KLK6 IL2 NTN4 ERAP1 ADAMTS13 PRLR DLL1 SCARF1 FSTL1 FLRT3 PAPPA AKR1A1 ACY1 ICAM5 TPM2 MAPK8 IFNAR1 ESM1 HEMK2 SEMA6B INHBA STK17B ENTPD1 IL2RG RET LGALS8 PRKCI BCL2L1 FGF19 KPNB1 SPHK1 CA6 EPOR IL13RA1 ICAM3 CD33 BGLAP CCL5 ANG CSF2 SIGLEC9 CD177 MAPK9 PRSS1 IFNA2 SET BCL6 NCR3 EIF4EBP2 RELT TNFRSF1B ANP32B FCGR3B EPHA10 CRELD1 F11 S100A4 SPINT1 ROBO3 MMP3 ECE1 KREMEN2 CST7 TNFSF9 HNRNPK P4HB IGFBP4 PRL NR3C1 CDH15 IL36R EFNB2 HMGB1 FCN1 NCR1 TIMP2 SPOCK2 SERPINF2 NRG1 A2M APOL1 IL12RB2 EFNB1 AGRP AFP PTPN1 DKKL1 DCTPP1 NTN1 LCMT1 LGALS3BP CST5 CRIPTO TSLP CCL24 YWHAE FOLH1 YWHAQ ULBP3 UNC5C F3 DNAJC19 CD38 TFF2 TFF3 RBP4 YES1 CALR FGF6 ADAMTS4 BDNF IL12RB1 PSPN HHLA2 IL1RAP PRTN3 KRAS EPS15L1 CDH12 SMAD2 EGFR TNFSF8 TBK1 IL18BP FLRT1 CLC LILRB2 GNLY GPC6 S100A12 IFNA7 MAP2K2 TNFRSF9 IL17D NCAM1 FST CCL13 AGER SEZ6L2 IGFBP1 CD27 HS6ST1 TIE1 FUT3 CRP CA1 STK16 NOTCH1 ASGR1 H1-2 CD70 CEBPB ENG MMP17 IL1B CD55 IL17A CCL2 C1QBP METAP2 PDE1A HCK MB NXPH1 VSIR STUB1 TNFRSF17 CCN6 GFAP PEBP1 CXCL6 MATN2 TNFRSF10B ICOSLG PPIB PIGR PROS1 APOB PLA2G2E IL5 BMPR1A HIPK3 F9 ADIPOQ BID EEF1B2 H2AZ1 CRLF2 MSR1 PRDX1 GH1 OCIAD1 EFNA3 TPSG1 LAG3 SIGLEC14 FGF10 NTF4 ERBB2 BCAM MMP16 TK1 HAT1 LYPD3 GAPDH PROK1 CNDP2 NTRK2 KIF23 LGALS3 AGR2 LCN2 IL10RA BGN DCN SIRPA JAM3 MMP14 TFF1 C6 CNDP1 HAVCR2 FGF1 FCGR1A IL1R1 GZMH AIF1 MSN PCNA CYCS LCORL GRB2 MDK CA7 F2 FGR PSME3 OLFM4 CMA1 UBE2N TBP FRZB AKR7A2 CD207 GHRL GPD1 CX3CL1 CD209 TNFSF18 SERPINA5 TNF MFGE8 ADAMTS15 CST3 FCN2 FAM107A C7 NTRK1 TACSTD2 CAT CKB IDE SFRP1 ENPP7 LGMN MBD4 CSF1 NAMPT IL10 CDH6 PLA2G7 CCL22 CHGA PAK5 IL37 TNFRSF8 ADSL WIF1 LRRTM1 CTLA4 DDR1 CDH3 IFNB1 ARG1 PIK3CG AFM COTL1 ENO1 LGALS4 GHR MAPK14 LRPAP1 BTK HIBADH AK1 CD163 ATP5PO PPY LTA4H LTBR DNAJB1 PDXK GDF2 IMPDH2 IL36A YWHAZ CRISP3 CTSV LRP8 IL18RAP CDON SPHK2 SERPING1 NID1 GZMA ISLR2 LAYN SLITRK5 PRKCD CLEC11A ESD FGF8 CFD WFIKKN1 MASP1 IL34 CHI3L1 RASA1 GSTA3 GDF15 IL22RA1 EFNA5 VTN IL3RA GRN ANGPT2 TGFBR2 GRK2 PROC SLITRK1 CBX5 LYZ RTN4R PLXNC1 GSTP1 SPTAN1 CST1 BCAR3 TNFRSF6B UBE2L3 CKM NAPA DBNL CHST6 MDH1 EPHB6 CCL15 EDA2R SYNCRIP ESR1 NME1 PDE11A EPB41 LGALS2 IL6 CCL20 SIGLEC6 GDF9 TNFRSF11B CNTN4 ACP5 HK2 KYNU SIRT2 RAD51 CXCL12 PDIA3 CD200R1 EGF TNFRSF13C IL23R COLEC12 IMPDH1 LRRTM3 EPO IL25 PCSK9 APOA1 RB1 PPIE SELL NR1D1 BSG JAK2 KIT CCL8 PTPN2 FGF20 ERBB4 PDK1 TGM3 CLEC4M S100A6 VEGFD CD86 MMP12 SLC25A18 NPPB RSPO2 CD244 TLR2 MMP7 PDE2A NBL1 SOD2 BTC ICAM2 PGM1 CD274 BPI REG1A CA9 GPI CD4 PLG NOTCH2 ACAN PDE3A VTA1 CST4 TKT SCT IL22RA2 COL8A1 BST1 FGFR1 CFB CTSZ IL17RB AIP MIF IL1RAPL2 CHL1 SH2D1A HPGD LIFR APOM FAS BMPER LTA PPID ING1 TLR4 CDH2 PDE9A IL4 NMT1 LILRB1 IL11 IGFBP7 SERPINA1 NSFL1C EPHB4 PGF ESAM JAM2 IL36B JUN BCL2L2 CADM1 INSR DPT RPS7 LGALS7 HSD17B1 MAP2K1 BMPR2 FGFR2 CA13 CKAP2 CAMK1D TNFSF13B FGG PDE5A IL15RA MBL2 BMP6 NME2 TP53 UCHL1 NTRK3 PON1 SEMA5A PARK7 CNTN5 RPS3A SGTA PFDN5 TGFBI LEPR CD109 TNFAIP6 FGF17 CCL25 EFNB3 UFC1 PLAU RPS3 LTBP4 FAM3D RPSA GDNF OLR1 ARPP19 PDGFRB IGFBP2 BOC FGF18 ISG15 CFC1 SNAP25 PA2G4 MIA TPSB2 IL7R ARSA C5 CADM3 NCK1 MMP13 KIRREL3 PTK6 TPI1 ENO2 HAMP LYVE1 CST6 LMAN2 THBS2 ENTPD5 THBS1 ETHE1 MRC1 PLA2G10 DHH PSMD7 AREG CXCL5 BCL2 RNASEH1 ALCAM CSK RAC3 GRP FAM3B EHMT2 CMPK1 SLAMF7 PLA2G1B LIN7B PTGS2 KLK5 APOD PGLYRP1 AMN KLK3 LBP PSMA6 PPA1 PAK3 KRT18 PDGFB CDC37 ERBB3 BAD SOD1 FAM107B PDCD1LG2 TNFRSF13B FABP5 FLT3 ANK2 CTSC ZAP70 SEMA3E PRKACA ACVRL1 MMP2 SUMO3 CD300C APOE IL1R2 CAMK2A COL18A1 CCL4L1 DKK1 IL13 EPHA1 SCARB2 PRKCQ KLK11 KLK7 NCR2 FLT4 GCKR ANXA2 CAMK1 TPM4 CAMK2D H2AC25 CTSB IL17RA CSF3R SLPI PIANP EIF5A SEMA3A FGFR4 CCL3L1 RARRES2 LTF PECAM1 CHST15 HPX ABL1 DKK3 PDXP S100A7 SSRP1 NOG F7 PRDX6 JAG2 GPC3 MDM2 SERPINA6 CCL16 ERP29 AIMP1 ANGPT4 STAB2 L1CAM RPS6KA3 NACA FCAR HSPA1A IL1A PLAUR SNCA LYN JAG1 LGALS9 RPS6KA5 EFNA2 ARTN MYC AURKB BRF1 PRSS3 SST SERPINA3 MATK KNG1 DSC3 CD59 REN FN1 MAPT GPT FLRT2 THPO RAN IL9 FASLG BCAN TNNI2 DCTN2 CCL11 BMP1 CTSH WNK3 SOST IL3 CCL19 SAA1 IL20 RGMA GAS1 TNFRSF1A VCAM1 CD5L IGF1R S100A9 GRAP2 PEX5 CD200 KLKB1 TNFRSF18 NRP1 HNRNPA2B1 UFM1 ROR1 XCL1 CTSF PRSS27 ANXA1 TPM1 MPO STAT3 FSTL3 UBC HNRNPAB LRP1B CCNB1 ANGPT1 CDKN1B KLRK1 TNFRSF14 MAP2K3 GP1BA ASAH2 SEMA6A PPBP NANOG USP25 PTEN ADGRG5 EPHA5 EPHB2 CLEC7A VEGFC POR TGFB1 ELANE SIGLEC1 KLK12 ADAMTS5 DKK4 CD63 HTRA2 ACP1 NTF3 KIR2DL4 CAMKK1 VWF TNNT2 DDC MMP8 PTN CA3 HSPA8 IGF2R CHEK2 HSPD1 HDAC8 CCL26 CDH1 PPIF IL33R TNFRSF10D NRCAM MCL1 ECM1 SERPINA4 GZMB SECTM1 CA4 MSTN PIM1 CAPG KLK8 IFNGR1 MAPKAPK2 CDC42BPB PDE4D CFP CDNF RNF43 BIRC7 INS RPS27A TNFSF11 CPNE1 DPP7 CHST2 MED1 IFNL1 TAGLN2 MFRP FGF23 FAP PGK1 HSD17B10 PKM HJV FER CTSS ACVR1B FGF12 CCL21 KDR CD83 CCL27 ALDOA CHEK1 IL24 BMP7 AKT2 TYMS C9 HMGN1 MMP10 ANGPTL3 VEGFA CCL7 PLCG1 DYNLRB1 CFI ARID3A VIP CASP3 IL17RC ABL2 IL6R CCL28 KPNA2 ICAM1 ANXA5 FUT5 CXCL16 MAPK3 CNTF IL17F SPARC ULBP1 CTF1 TF IL17B IL27RA DSG1 FGF9 FYN IFNG FABP3 GFRA2 PSME1 ADAM12 RSPO4 GSN SBDS XRCC6 IGFBP5 IL6ST PRKCA SCARF2 MRC2 SERPINA7 TPO CCL14 DYRK3 EREG SFTPD IRF1 PDE7A PES1 PI3 FGF7 IFNA10 PTPN6
